Gene lists read by software from the paper's tables and supplementary files (Rummagene). Names were converted to human gene symbols, whatever the organism studied; row order is not kept.

Genes (5): CD274, CD4, IDO1, CD8A, ICOS
Column: 12885_2020_6987_MOESM1_ESM.docx-0-DAB_Immunohistochemistry
Caption: previously validated antibodies for CD3, CD4, CD8, CD45RO, ICOS, IDO-1, PD-L1 and PD-1 (Table **S1**)  Additional file 1: Table S1. Antibody details

Paper: PMC7268770
